Paper: PMC8478540
Gene lists read by software from the paper's tables and supplementary files (Rummagene). Names were converted to human gene symbols, whatever the organism studied; row order is not kept.

Column: BMRI2021-5507003.nxml--Target
Caption: Cytoscape was used for screening hub genes in the PPI network. As shown in **Table 3**  Top 20 targets of the protein-protein interaction networkPIK3CAMAPK1PIK3R1SRCAPPHRASSTAT3HSP90AA1NRASFYNAKT1EGFRJAK2MAPK8LCKPRKCDPTPN11NMUR2JAK1RELA
Genes (11): ADORA1, ADORA2A, AKR1B1, AKR1B10, CA1, CA2, CA4, CA6, CA9, MMP2, PTGS2

Column: BMRI2021-5507003.nxml--Target_1
Genes (11): ABCB1, ACHE, AKR1C3, ALOX5, APP, CA3, MMP12, MMP13, MMP9, TTR, TYR

Column: BMRI2021-5507003.nxml--Targets
Genes (20): AKT1, APP, EGFR, FYN, HRAS, HSP90AA1, JAK1, JAK2, LCK, MAPK1, MAPK8, NMUR2, NRAS, PIK3CA, PIK3R1, PRKCD, PTPN11, RELA, SRC, STAT3
